Gene lists read by software from the paper's tables and supplementary files (Rummagene). Names were converted to human gene symbols, whatever the organism studied; row order is not kept.

Genes (13): ADAMTS4, B4GALT3, CASS4, FAM180B, FCER1G, FCRL3, IZUMO1, MDK, NDUFS2, NTN5, PPOX, SLC39A13, TSPAN14
Column: ALZ-22-e71073.nxml-TABLE_2-Gene_symbol

Genes (176): ABCB9, ACO2, ACP2, ADAMTS4, ANXA11, ARHGAP27, ARL17A, ARL17B, ARL6IP4, ASCL5, ATXN1L, B4GALT3, BAZ2B, BIN1, BLTP3A, C1QTNF4, CACNA1S, CAMSAP2, CASS4, CCDC134, CCDC6, CD2AP, CD302, CDC42SE2, CDK2AP1, CEBPZ, CISD1, CKB, COA8, CRHR1, CSDC2, CSTF1, CSTPP1, CYSTM1, DCAKD, DESI1, DHODH, DHX38, DYDC2, ELL, EP300, ETS2, FAM180B, FANCE, FCER1G, FCHSD1, FCRL1, FCRL3, FKRP, FNBP4, FUT2, GNGT2, GPR141, GPR25, GRAMD1B, HBEGF, HIKESHI, HINT1, HOMER3, HPR, IKZF1, ILRUN, INAVA, IPMK, IST1, ISYNA1, ITGAX, IZUMO1, JAZF1, KANSL1, KIF21B, KLC1, KMT5A, L3MBTL2, LCA5L, LRRC25, LRRC37A, LRRC37A2, LY75, LYRM7, MADD, MAMSTR, MAPT, MARK3, MARVELD3, MAT1A, MDK, MEI1, MPHOSPH9, MTCH2, MTRFR, MYBPC3, NAV1, NDUFA2, NDUFAF7, NDUFS2, NDUFS3, NIT1, NME8, NMT1, NR1H3, NSF, NTN5, NUP160, OGFOD2, PACSIN3, PARP10, PCDHA9, PCDHB16, PCDHB8, PCDHGB5, PFDN1, PGGT1B, PHLPP2, PITPNM2, PLA2G4C, PLA2G7, PLAC9, PLEC, PLEKHM1, PMFBP1, PMM1, POLR3H, PPOX, PRKCB, PRKD2, PRKD3, PRXL2A, PSMC3, PTK2B, PTPRJ, RANGAP1, RAPGEF6, RAPSN, RASIP1, RILPL2, RTF2, SACK1E, SFTPD, SH2D4B, SH3BGR, SLC16A9, SLC1A5, SLC20A2, SLC25A17, SLC35A4, SLC39A13, SLC4A9, SMIM19, SMIM45, SNRPC, SPHK2, SRA1, SSBP4, ST13, STRN4, TDRD9, TEF, TGFB1I1, TMCO6, TMEM163, TNFRSF13C, TNIP1, TRIB1, TRMT61A, TSLP, TSPAN14, WDR55, WNT3, XPNPEP3, XRCC3, XRCC6, ZC3H7B, ZFYVE21, ZMAT2, ZNF652
Column: ALZ-22-e71073-s002.xlsx-Table_S2-Unnamed_3

Genes (38): ADAMTS4, ARL17A, B4GALT3, C1QTNF4, CASS4, CSTF1, ELL, FAM180B, FCER1G, FKRP, FUT2, ILRUN, ISYNA1, JAZF1, KANSL1, LRRC25, LRRC37A, LRRC37A2, MAMSTR, MAPT, MDK, MTCH2, MYBPC3, NDUFS2, NDUFS3, NSF, NTN5, PCDHGB5, PPOX, PRKD2, PSMC3, RAPSN, RASIP1, SLC1A5, SLC39A13, SSBP4, TSPAN14, ZNF652
Column: ALZ-22-e71073-s002.xlsx-Table_S3-Unnamed_4

Genes (18): ACO2, APOA2, CRLF1, CSDC2, CYSTM1, DYDC1, ELL, HIKESHI, ISYNA1, L3MBTL2, MAT1A, MEI1, NDUFS2, RANGAP1, SRA1, SSBP4, TSPAN14, XPNPEP3
Column: ALZ-22-e71073-s002.xlsx-Table_S4-Unnamed_2

Genes (14): ACO2, APOA2, CRLF1, CSDC2, CYSTM1, ELL, HIKESHI, ISYNA1, L3MBTL2, NDUFS2, SRA1, SSBP4, TSPAN14, XPNPEP3
Column: ALZ-22-e71073-s002.xlsx-Table_S5-Unnamed_4

Genes (134): ABCB9, ACO2, ACP2, ADAMTS4, ANXA11, ARL17A, ARL17B, ATXN1L, B4GALT3, BAZ2B, BIN1, BLTP3A, C1QTNF4, CAMSAP2, CCDC6, CD2AP, CDC42SE2, CDK2AP1, CEBPZ, CKB, COA8, CSDC2, CSTF1, CSTPP1, CYSTM1, DESI1, DHODH, DHX38, ELL, EP300, ETS2, FANCE, FCER1G, FCHSD1, FKRP, FNBP4, FUT2, GRAMD1B, HBEGF, HIKESHI, HINT1, HOMER3, HPR, IKZF1, ILRUN, IST1, ISYNA1, ITGAX, IZUMO1, JAZF1, KANSL1, KIF21B, KLC1, KMT5A, L3MBTL2, LRRC37A, LRRC37A2, LYRM7, MADD, MAMSTR, MAPT, MARK3, MDK, MPHOSPH9, MTCH2, MTRFR, NAV1, NDUFA2, NDUFAF7, NDUFS2, NDUFS3, NIT1, NR1H3, NSF, NTN5, NUP160, PACSIN3, PARP10, PFDN1, PGGT1B, PHLPP2, PITPNM2, PLA2G4C, PLA2G7, PLAC9, PLEC, PMM1, POLR3H, PPOX, PRKCB, PRKD2, PRKD3, PRXL2A, PSMC3, PTK2B, PTPRJ, RANGAP1, RAPGEF6, RASIP1, RILPL2, RTF2, SFTPD, SH3BGR, SLC16A9, SLC1A5, SLC20A2, SLC25A17, SLC35A4, SLC39A13, SMIM19, SNRPC, SPHK2, SRA1, SSBP4, ST13, STRN4, TDRD9, TEF, TGFB1I1, TMCO6, TMEM163, TNIP1, TRIB1, TRMT61A, TSPAN14, WDR55, WNT3, XPNPEP3, XRCC3, XRCC6, ZC3H7B, ZFYVE21, ZMAT2, ZNF652
Column: ALZ-22-e71073-s002.xlsx-Table_S6-Unnamed_4

Genes (86): ABCB9, ACO2, ACP2, ANXA11, ARL6IP4, ATXN1L, BIN1, BLTP3A, C1QTNF4, CAMSAP2, CCDC134, CCDC6, CD2AP, CDC42SE2, CDK2AP1, CEBPZ, CISD1, CKB, CSDC2, CSTF1, CSTPP1, CYSTM1, DCAKD, DESI1, DHODH, DHX38, FCER1G, FNBP4, GRAMD1B, HINT1, HOMER3, IST1, ISYNA1, ITGAX, KIF21B, KLC1, LYRM7, MADD, MAPT, MARK3, MTCH2, NDUFA2, NDUFAF7, NDUFS2, NDUFS3, NIT1, NME8, NMT1, NSF, NUP160, OGFOD2, PACSIN3, PARP10, PFDN1, PGGT1B, PHLPP2, PITPNM2, PLA2G4C, PLEC, PMFBP1, PMM1, PPOX, PRKCB, PRXL2A, PSMC3, PTK2B, RANGAP1, RASIP1, RTF2, SLC20A2, SLC35A4, SNRPC, SPHK2, SRA1, SSBP4, ST13, STRN4, TGFB1I1, TMEM163, TNIP1, TSPAN14, XPNPEP3, XRCC6, ZC3H7B, ZFYVE21, ZMAT2
Column: ALZ-22-e71073-s002.xlsx-Table_S7-Unnamed_4

Genes (5): ELL, HOMER3, ISYNA1, LRRC25, SSBP4
Column: ALZ-22-e71073-s002.xlsx-Table_S10-Unnamed_1

Genes (9): ADAMTS4, B4GALT3, CASS4, FCER1G, NDUFS2, NTN5, PPOX, SLC39A13, TSPAN14
Column: ALZ-22-e71073-s002.xlsx-Table_S16-Unnamed_1

Genes (6): ADAMTS4, B4GALT3, FCER1G, NDUFS2, NTN5, PPOX
Column: ALZ-22-e71073-s002.xlsx-Table_S23-Unnamed_4

Paper: PMC12854938
